Paper: PMC11878484
Source: Rummagene, which extracts columns of genes from supplementary tables. Genes are given as human symbols even where the study used another organism, and not in the table's order.

Column: ijmm-55-04-05499.nxml-Table_III-Modulator
Genes (11): ANXA1, ANXA7, BCAM, EGF, HLA-G, HMOX1, IL27, NSUN5, RORA, RPS4Y1, VTCN1
